Paper: PMC12778156
Gene lists read by software from the paper's tables and supplementary files (Rummagene). Names were converted to human gene symbols, whatever the organism studied; row order is not kept.

Column: medi-105-e46863-s001.xlsx-Sheet1-ARGs
Genes (511): KLF12, DAPK1, PDGFRB, CASP6, RHOB, RB1, RAD9A, SMAD7, CD44, AFP, KL, ACP1, XRCC5, RHOC, MTA1, ANXA2, GDF2, ITGAV, CPT1A, BUB1, AFAP1L1, CAV1, TPM1, IRF6, CDK11B, LCK, SDCBP, TPP2, GZMB, GLUD1, PDCD6IP, PPARG, MAPK8, CDH2, NKX3-1, TGFB1, FAS, KIF2A, TNFRSF12A, ANXA5, MYH9, DOK2, PIK3CA, ARHGEF7, TLN1, MAD2L1, MUC1, ELAVL1, BLNK, NAT1, PPP2R5A, PRKD1, CALR, NOTCH1, TSG101, CTNNB1, BAK1, SERPINB1, ABHD4, FGF2, SLCO1B3, MAPK1, AKT2, ELANE, PAK2, ETV4, LPAR1, HMCN1, PECAM1, BRCA2, NRP1, ERBB2, EGF, BCL2L1, MCL1, IKBKG, ITGA5, SKP2, ACLY, KDR, CDK2, MMP11, LATS1, TUBB3, BSG, CLIC4, ITGB1, KDM3A, FOXO3, CASP9, PYCARD, QSOX1, CASP2, STAT3, NAMPT, MMP3, BRAF, IL17A, AKT3, PIK3CB, AR, PDGFB, PTK7, RAF1, ACTB, SIRT6, GNE, MSLN, PTEN, ARHGDIA, CHEK2, ROCK1, CXCL14, SFRP1, PLAUR, HSPA1A, CCR7, DLG1, PARP1, VSTM2L, SIRT1, USP9X, MERTK, SEMA7A, CDKN3, TNFRSF1A, BCL2L15, ILK, LAMB3, PIK3R2, PIK3R1, ITGA2, BCL2L11, PPME1, PDGFRA, LGALS1, INSR, CLDN18, FBLIM1, ITGB3, MYBBP1A, PDPK1, RPS6KB1, PAK3, CEACAM1, NOX4, FADD, EHMT2, MNX1, MET, TNC, S100A10, BCL2, HMGA1, BAX, NTF3, CASP10, CSK, MAP3K7, USP11, ITGBL1, MTDH, TLE1, CLDN1, ABL1, XIAP, BRCA1, ATF2, VTN, TIMP1, LGALS3, BNIP3L, IKZF3, CEACAM4, YWHAZ, EDAR, PRDX4, NTRK3, TRAF2, HRC, TJP1, OCLN, BMI1, STK11, ATF4, RACK1, SPIB, EZR, ZEB2, NTRK2, CXCL8, CD36, SRSF3, KIF14, ZNF304, SP1, ITGB5, DAP3, PHB1, APOBEC3G, CPEB2, GRHL2, CRIPTO, CTNND1, KRT14, NDRG1, TWIST1, CCDC178, ARHGDIB, SKI, BMF, RBFOX2, CEMIP, ZBTB7A, SRC, E2F1, RAB1B, TP73, CRYAB, SPTA1, MAPK14, HTRA3, XAF1, SATB1, IGF1, LMO3, LTF, UCHL1, PAK1, DYNLL2, FOXA1, IFI27, CCDC80, SBSN, ERBB4, NGF, PRDM1, IGF1R, PIK3R3, HOXA10, TRIM31, MYC, IRX1, RPS6KA1, CDH1, OGT, ABHD2, SMARCE1, BAD, PPP1R13B, THBS1, MAPK10, LATS2, CCAR2, NRAS, PELP1, ENDOG, SIK1, HMOX1, ATF5, PTK2, PPP2R1A, EEF1A1, ZG16B, MGAT5, ZEB1, SLPI, SPINK1, GSTP1, ITGB4, CTNNA1, LDHA, RHOA, PDCD4, TP53, SCRIB, CEACAM3, PLG, STAT6, MMP13, PTPN1, GKN1, LAMA3, ROR1, CTBP1, ADAMTSL1, TFDP1, COL13A1, ADCY10, HK2, SERPINA1, SPHK1, MDM2, PITPNC1, CDKN1B, KRAS, DOCK1, CDKN2A, BIRC3, ELK1, EGFR, SIRT3, TIAM1, CD24, SETD2, BRMS1, IL1RAP, SFN, CFLAR, RELA, EIF2AK3, S100A4, ANGPTL4, PPP2CA, ANGPTL2, HGF, MAP3K1, CDKN1A, MYO5A, CLU, S100A7, BAG1, SERPINE1, MEGF11, SMAD4, LGALS8, OLFM3, MTOR, PLK4, SHC1, PDK4, F3, CENPF, PIP5K1C, EDIL3, CXCL12, LTB4R2, RIPK1, HTRA2, SERPINB5, PRDX1, UBE2C, TLE5, BDNF, RPS6KA3, PRKCD, CCN1, DNMT1, CEACAM6, STK38, NRF1, EEF2K, PRDX6, PPP2R2D, AKT1, CD151, GSK3B, MMP2, ACTG1, HRAS, PTK2B, SNAI2, PTRH2, SNAI1, NKX2-1, PRP4K, SLC39A6, HTRA1, BCAR1, SIRPA, NOTCH3, MAPK3, FN1, RAC1, ONECUT1, F10, THY1, DAPK2, PIK3CG, EFHD2, EDA2R, ITGA6, PPP2R2A, S100A11, PIN1, EZH2, ID2, MAP2K1, KIF18A, PIK3C2B, PAK4, SESN1, COL4A2, WNT2, RHOG, ITPRIP, LRP1, RHOQ, PLAU, NOS2, SOD2, PRKCA, MUC4, FASN, ANKRD13C, TLR3, CMA1, ITGA3, CRYBA1, SIK2, PXN, LAMC2, MMP9, CCND1, FYN, CSNK2A1, IDH1, HAVCR2, NTRK1, RAC3, SRPX2, PRKCQ, EPHB6, JUP, BAG4, PRKCI, MAPK11, GLI2, COPS5, BUB3, MAVS, PTPN11, HSP90B1, CDH3, RBL2, PTHLH, CDX2, BMP6, ITGA8, TNFRSF10B, FASLG, VEGFA, PLK1, CXCR4, CDK11A, TSC2, TP63, NFE2L2, CCN6, CDC42, CSPG4, SPP1, MAP2K2, MAOA, TAGLN, TNFSF10, TRAF6, CASP3, PRKACA, CEACAM5, BST2, EPHA2, PTK6, SLC2A2, TGFBR3, ZNF32, PCNA, CYCS, SESN3, CTTN, PHLDA2, PBK, TJP3, TCF7L2, SH3GLB1, CEACAM8, FOXC2, SLC2A1, CD63, VPS37A, FER, CDC25C, GLO1, BNIP3, C5AR1, CHUK, BCL2L2, BIRC5, CASP8, IL6, CEBPB, SNCG, RANBP9, CRABP2, TRIM69, YAP1, CDCP1, CDK1, HSPB1, HIF1A, ITGA4, INHBB, PTGS2, PLAT, CBL, NQO1, BID, IQGAP1, SESN2, BIN1, CCN2

Column: medi-105-e46863-s001.xlsx-Sheet1-FAMRGs
Genes (308): ELOVL5, ELOVL2, GGT1, CIDEA, GPD2, PPARA, ECHS1, AADAT, CRYZ, GRHPR, OLAH, CYP2J2, HSP90AA1, HADHA, ALOX15, ACLY, CD1D, PRKAB2, FADS1, ACBD4, LDHA, CPT2, PTGES2, ACOX3, HMGCS2, GAD2, ACOT7, RDH11, MIX23, DHCR24, SDHA, BCKDHB, CYP4B1, PSME1, ENO3, CEL, OSTC, ALOX12, ALDH1A1, ACBD6, CYP1A1, IL4I1, CYP4F2, ODC1, DECR1, EPHX1, HACD1, FMO1, NBN, ACOXL, PTGIS, ADH7, HIBCH, SLC27A2, ALDOA, ACOX1, NTHL1, HCCS, SLC25A17, SCD, G0S2, DBI, EPHX2, CPT1A, ADH5, ELOVL3, CYP4F11, ALOX5, ACOT4, HSD17B10, DLD, GPX4, LTA4H, BMPR1B, ADIPOR2, PTPRG, HTD2, AMACR, ERP29, HACD4, PON3, ACOT8, GGT5, ACSM6, ALDH1B1, CPT1B, GCDH, ABCC1, PTGR2, CYP8B1, SLC22A5, ACADSB, GPD1, ACAA1, ACOX2, TP53INP2, ACSL1, ACAA2, CBR1, MMUT, AUH, ADH4, PTGES, TECR, ACSL3, PTGES3, HADH, VNN1, PON1, ACAD10, CYP4F8, FAAH2, MECR, HADHB, IDH1, CYP4A11, BPHL, NDUFAB1, MCEE, SLC25A1, IDH3B, PTGDS, ACSL4, CD36, UBE2L6, ENO2, THRSP, PDHA1, GSTZ1, SUCLG2, PCBD1, ACSS1, PTGS1, PCTP, NUDT19, TECRL, DPEP3, MAOA, ECI2, FASN, METAP1, CYP1A2, CPOX, PRXL2B, CYP2C9, ACOT2, RETSAT, ACOT13, MDH2, CA6, GPX1, ACSBG1, ELOVL4, GABARAPL1, HAO2, PRKAA2, IDH3G, REEP6, NSDHL, MLYCD, HACL1, ALAD, CPT1C, ALOX12B, RDH16, ACAT1, AOC3, DECR2, SDHD, TDO2, IDI1, RXRA, SMS, ACOT1, DPEP2, UROS, NCAPH2, HPGD, HSDL2, ETFDH, YWHAH, CROT, PTS, RAP1GDS1, ADH1B, DPEP1, ECI1, FH, PTGR1, SCP2, ACACA, LGALS1, ABCD1, PDHB, ACSM3, LTC4S, TBXAS1, ACACB, PHYH, BLVRA, NUDT7, AWAT1, INMT, SUCLG1, MCAT, CYP4F3, MIF, ACO2, PPT1, SDHC, PRDX6, ME1, ACADS, ELOVL7, ADH6, PLA2G4A, ACAD11, ACAT2, PON2, ELOVL1, ALDH9A1, CYP4A22, ALDH3A2, PECR, ACBD7, HPGDS, GAPDHS, MMAA, HSD17B12, ADSL, CBR3, ADH1C, ADH1A, HSD17B11, ACOT12, ACSL6, SCD5, APEX1, GPX2, MDH1, CYP1B1, FABP2, HMGCL, ACOT9, MID1IP1, AKR1C3, MGLL, KMT5A, PPARD, ECH1, MORC2, ACOT6, FADS2, ACADVL, CYP2C8, EHHADH, H2AZ1, HSD17B8, AQP7, ACSL5, SERINC1, ALDH7A1, GLUL, HSD17B3, ALDH3A1, ACOT11, CRAT, PCCB, SLC27A3, ALDH2, HSPH1, HMGCS1, THEM5, ACADM, D2HGDH, PPT2, HACD3, FABP1, ELOVL6, HSD17B4, HSD17B7, HACD2, ALOXE3, THEM4, ALOX5AP, CBR4, ACBD5, CYP2C19, MAPKAPK2, PCCA, CYP2U1, ACSF3, PTGS2, ACADL, FAAH, ACSBG2, CA4, CA2, UGDH, S100A10, ALOX15B, SLC25A20, PRKAG2, DLST, SUCLA2, UROD, ACSF2, CYP4F22
